Paper: PMC10309604
Source: Rummagene, which extracts columns of genes from supplementary tables. Genes are given as human symbols even where the study used another organism, and not in the table's order.

Column: pmed.1004249.s009.xlsx-diff_PMR_VS_HC-id
Caption: 1,406 (758 up, 648 down) differentially expressed genes (DEGs) between PMR and HC in **S3 Table**  Differentially expressed genes (DEGs) between PMR and HC.(XLSX)  Click here for additional data file
Genes (780): CDKN2B, KCNJ15, B3GNT7, FAM167B, CLEC4A, TMEM144, PPFIA3, PADI6, APOA1, CISH, ABHD2, SRXN1, HECW2, NLRC4, KTI12, NEK4, PITX1, ANGPT1, PGM2, RHOB, SPATA6L, CLIC3, RND1, FMNL2, SERPINB10, ITGA2B, RP2, TARM1, MGP, HOXA5, RAB3D, KCNG2, EPB42, PLBD1, CAMK2N2, ASIC4, GUCY1A1, RAMP3, IL10, F5, PDZD4, CYP1B1, SHLD3, RPS12, DMXL2, RASGRP4, DCAF12, MAFB, MESP1, FCGR2A, SNCA, GCA, TSEN54, DUSP1, NAP1L5, KRT72, MMP19, ADAM12, FCGR1A, LOC124904411, VEPH1, PAXX, RASSF2, AP5B1, HK2, PLPPR3, SH3BP5L, C1QTNF4, ATF7IP2, GABRR2, LIN7A, NKG7, CALD1, BCL6, ANKRD34B, EGR2, NRG2, MYO7A, PRKAR2B, TICAM2, TTC9B, LHFPL2, MXD1, INHBB, QNG1, TLR2, DUSP4, MATK, SDCBP, ANXA3, NXPH4, C1orf226, SCX, KRT73, HRH2, RPL13, RYR2, STK33, ZSCAN10, ARHGAP6, MAML3, TLR7, SP6, XK, CR1, KLHL8, HSPA1B, PDE3A, RMI1, ADGRE2, NSUN7, EDN2, KRT23, SPARC, HORMAD1, NPL, PRRG4, SLC6A6, CA11, GAB2, ARHGAP29, ACSL1, SCN8A, LYPD8, CYFIP1, CYP2E1, FZD1, KBTBD7, ADORA2B, HPSE, IGFBP2, RBFOX3, MSR1, SLITRK4, PLIN3, MYO10, KCNJ2, SLC26A8, BEST3, RSPH4A, TMEM140, OR52K2, TM6SF1, FBN2, FAM151B, RPH3A, ACTN1, USP32, TNFAIP6, GASK1B, LAMP2, MYOF, MARCHF10, MME, GPR3, C12orf57, PTMS, LYVE1, KLRB1, MAP1A, HLA-G, CAP1, WSCD2, XAF1, GIMAP7, LOC102723475, RIMBP3, HGFAC, FAM229A, LHX3, HSFX3, PNOC, IFI27, B3GNT8, BATF2, FCGR3B, IL1R2, MTFP1, B3GNT5, APP, SLC16A3, IL1RN, DACH1, DSC2, IRAG1, TASL, PNPLA1, CCR2, ERBB3, SOCS3, MNDA, STARD8, IFIT1B, IL1B, CXorf65, SIRPD, FLVCR2, RPS10, TLR5, NOS1AP, KREMEN1, MAK, ARL11, TSTD3P, PLXNC1, CNTNAP3, NIBAN1, PTP4A1, TMEM238, RPL21, CD36, DUSP6, GUCY2C, CLTCL1, RSPH10B, TNFRSF18, SERF1A, NTN4, HAGHL, IL32, LIPH, IRAK3, ZNF14, FNDC7, EGR1, CCDC121, PPARG, AHI1, SACK1F, GRM2, LRRK2, CD180, BFSP1, ANKRD37, LDHB, ADAMTSL4, LPAR1, FAM110B, ABCA1, WASF1, ERLIN1, ITGB3, SLC22A16, VCAN, NAV3, HEY1, NOD2, TGFA, NPIPB15, TPM2, OAS3, AQP10, S100B, ATP11A, GDF7, MAOB, SIRPB2, PLOD2, COL5A3, DYNLT5, ORM2, PADI4, CATSPERD, B3GALT2, OXT, TNR, HSPA6, CRYBB3, TRAPPC3L, DYSF, SMIM10, AMY1B, SH3PXD2B, AGAP5, PAGE5, CHST15, FRAT2, WNT7A, RGS18, MPEG1, TNS3, CLDND2, SLC6A12, RANGRF, FOS, RPS29, RRAD, DGAT2, MCEMP1, OLFML2B, CLEC4D, OCM, IL11, METRN, C3AR1, NRTN, CTRC, DIRAS1, MEFV, GRB14, AK4, HCK, TSHZ3, H2BC18, TLR8, BMAL2, CAV2, TREML1, F13A1, ADGRA2, RPUSD2, ZNF804A, CPA5, FCAR, TLR1, GZMM, MMRN1, PARS2, HES7, PGM5, ELOVL7, CCN3, NUMB, RGL1, ZNF683, LRRC4, AQP9, HTR3A, KAZN, PHYHD1, CYBB, DYNC1I1, AVIL, SLC31A2, APCDD1, PTGDS, CRISPLD2, IL6R, DZIP1L, LYZ, MEX3A, NFIB, CHODL, MICAL2, ZNF217, IL1R1, GPR27, TMPPE, RPLP2, P2RY14, LKAAEAR1, SCARF1, LSMEM1, LCNL1, EBF4, HEATR9, WHRN, KRT86, DOK3, MYBPC2, KIAA0825, TMEM60, QPCT, SYT15, MBOAT2, OR56B2, TNFRSF10C, APOC1, TECPR2, BASP1, DHRS3, MTARC1, IGF2BP3, NRG1, LPCAT2, OTX1, PROK2, TPBGL, DAAM2, NKAPL, MMP9, S1PR3, VNN2, THBD, FSD2, CXCL3, LRG1, APOE, GBP1, MMP8, ASPHD1, ZNF366, TNFSF9, NTN5, CACNA1E, NFE2, WLS, SELP, NFAM1, NOXO1, IGSF6, MGAM, PNMA3, GSC, FTCD, RETN, LRP1, EDNRB, MSRB3, ATP8B4, TNFRSF8, IL17C, PTPRO, ITPRIPL2, IL17RA, LILRB3, FCGBP, TMEM158, PZP, FZD5, NID1, KLRC1, SGMS2, GK, IRF2, CCDC74B, ALOXE3, GRM3, CA14, SELENOM, UGT8, TRIM58, SDC3, SLC4A1, PROS1, APOL4, DPYD, MGAM2, KRT74, CCER2, GALNT14, CXCL1, ECHDC3, ADM, TNFSF13, GIMAP4, SUCNR1, SPP1, KRT2, FAR2, CEP19, TDRD9, SORT1, SNTA1, CMTM1, ANO5, MARK1, IKBIP, RHOBTB1, CEACAM3, ALPK1, LAG3, CXCL5, APAF1, SCGB2B2, NT5C2, VIPR2, B4GALNT4, SLC22A15, AMH, SLC46A2, NMB, PLAAT5, SGK1, VNN1, CLEC6A, GM2A, KRTAP5-10, HSPA1A, RASIP1, RBM47, CYP4F3, AMPD3, SLC35G3, S100A8, CLEC5A, BEST1, LDB3, RHOXF1, ABLIM3, AOC3, CTLA4, ENHO, PDE4D, MEGF9, SAXO5, MYCL, CXCL10, TUBB1, KLF4, TNFSF14, ADRA2B, FAM20A, ADAM9, PET100, CA2, VDR, HCAR2, TEX29, KLLN, CCDC74A, NRBF2, CXCR2, MANSC1, ARL4D, EGR3, DSE, SLC40A1, WDFY3, NAT14, SCD, STAT1, AKR1C2, SLC8A1, KCTD12, FAM124A, DUSP8, EFHB, GAS2L2, LILRA6, FGL2, H3C6, DAPK1, P2RY12, CSF2RB, PYGL, ACOX2, RPS28, PTGS2, MSRB1, ADAMTS5, EGF, FAM229B, ALPL, ABHD14A, VMP1, MS4A4A, SHISA8, ANPEP, PTGER3, TGM2, DLC1, ANKRD22, HP, LTK, NLRP12, ZBTB47, ASAP2, PPP1R3B, GNLY, DOC2B, TREML2, HUS1B, IFIT2, SLC25A37, ZNF709, CCR6, PCSK6, CAPN8, TOR4A, NCF2, DOCK1, CSF3R, TSPYL2, FPR2, TNFSF13B, HTRA1, CNFN, SIM2, LYNX1-SLURP2, PLA2G2D, SAMD14, COLEC11, P2RY13, COL6A2, SCT, TAMALIN, SMPDL3A, CDHR1, RUMY1, MAP3K20, DMKN, KCNK12, HFE, INPP5J, SPMIP1, KCNK13, POMC, PEAR1, CCL5, CD300E, MCOLN2, ADORA3, RNASE1, HCAR3, RIN2, ARHGEF40, ELOVL3, MERTK, LMNB1, TNFSF10, CASP5, PPP1R2C, SYCE1L, GUCY1B1, HOXB7, CLU, P2RX7, PF4V1, LTBP1, CLEC4E, LILRA1, KCNH7, IL13, CDA, CMBL, SIGLEC9, LIPN, LIPM, PNMT, C8G, TMPRSS5, FXYD7, TMEM225B, HGF, RTP5, PLSCR1, SLC1A3, NCOA4, SH3TC2, MPIG6B, PCYT1B, SYTL4, FPR1, CARD6, EPHB3, ARHGEF17, ACP3, PLA2G4A, RNASE2, KCNE3, GLB1L2, AK1, RSPH6A, ATP2B2, SIRPA, SCN3B, OPLAH, CLDN23, TDRD6, GPR84, DOCK4, LOXL3, CD163, AVPI1, IL17RE, CD177, IFIT3, DRC5, SMAD1, IDH1, GPAT3, GRHL2, CXCR1, GATA6, RTN4RL1, GLT1D1, STOX2, BMX, TNFRSF1A, CDC42BPA, CEACAM1, PLAC8L1, C1QC, STEAP4, SPX, TLR4, ANKRD23, LIPT2, BMP2K, EHHADH, BEX5, PTAFR, TMT1B, ARHGEF11, GALNT5, CCNP, TLR6, RPL34, OTUD7A, LPCAT3, MINDY1, TMEM154, CHCHD6, ATP6V1B2, C20orf204, CRYBG3, HOXB9, NMNAT2, ATAD3C, GIMAP6, NKPD1, LURAP1L, PRR16, RGMA, GALNT4, PODXL2, NALF2, SULT1B1, NAMPT, NR4A3, MCHR1, RAB39A, AK8, PLXDC2, FAM171A2, JAK2, CD93, ALDH1A2, CORO1C, CD302, CCR1, CRYM, DHRS9, RPL36, ABCA13, COXFA4L2, DEPP1, FAM3B, GIMAP8, SOWAHD, HAL, SLC22A4, RAMP1, RPL39L, F2RL1, ANKRD50, FRMD5, NAIP, LMTK1, CELF4, KDELR3, SIGLEC15, GAPT, SH2D2A, DUSP3, SCARF2, UBE2D1, TBX1, KIF19, SERPINB2, RAB31, S100A12, SDC1, CALY, FFAR1, TEN1, CX3CR1, PPP1R3D, TMEM121B, CREB5, RPRML, PSMA8, JAKMIP1, ALOX12B, NTSR1, RXFP2, TP53I13, SYNGR3, RAB11FIP1

Column: pmed.1004249.s009.xlsx-diff_PMR_VS_HC-name
Caption: 1,406 (758 up, 648 down) differentially expressed genes (DEGs) between PMR and HC in **S3 Table**  Differentially expressed genes (DEGs) between PMR and HC.(XLSX)  Click here for additional data file
Genes (783): RAMP1, AVIL, ZSCAN10, CDC42BPA, VEPH1, SERF1A, STOX2, HES7, SIGLEC15, NTSR1, CA2, RAB11FIP1, NTN4, NFAM1, NEK4, CRYBB3, CD180, FTCD, LIN7A, CYFIP1, DLC1, TRIM58, MMRN1, SHLD3, NKPD1, GRM2, GK, DMXL2, GUCY2C, MCOLN2, CEACAM1, CAP1, HAGHL, DUSP4, CLDND2, SLC35G3, CCL5, SAMD14, TNFSF13B, C12orf57, ALPL, EHHADH, FAM3B, NCF2, SOWAHD, ELOVL7, AMPD3, NLRC4, CLEC5A, MYOF, C20orf204, CCDC121, TLR1, ACSL1, ERLIN1, COL5A3, STAT1, AKR1C2, KCTD12, APOC1, TMEM121B, DYNLT5, ACTN1, ABCA1, SPX, RPS28, HAL, TSHZ3, GIMAP8, EGR3, MATK, LRG1, EDN2, RIMBP3, SLC4A1, BMAL2, AMH, PITX1, FAM110B, EPHB3, GALNT5, TNFSF13, FPR1, NOS1AP, TDRD6, HRH2, DHRS3, TARM1, NKG7, TNFRSF18, NRG2, VNN2, OR52K2, CLEC4D, ANKRD34B, KCNG2, ADAM12, LPCAT3, KDELR3, FAM229B, ANKRD50, SYTL4, CXCL1, APAF1, H3C6, CRISPLD2, MERTK, IGSF6, MMP8, AK8, MME, SERPINB2, ERBB3, RTN4RL1, RRAD, SNCA, ELOVL3, PADI6, EGR2, KLF4, AK1, B3GALT2, EBF4, LOC102723475, AVPI1, RAB3D, RMI1, RSPH6A, HUS1B, AHI1, CA11, SCD, MAP1A, ANXA3, C3AR1, GAPT, FAM124A, CYP1B1, PAGE5, CXorf65, ATP11A, P2RY13, RGS18, IRAG1, TLR4, QNG1, IL17RA, CNFN, SGK1, KRTAP5-10, RTP5, RPL13, MTFP1, CXCR1, APOL4, SDC1, ACP3, NAMPT, NIBAN1, MSRB3, TMPRSS5, AOC3, EGF, SLC46A2, APOE, PSMA8, S100A12, ANO5, PPP1R3B, SIRPB2, EDNRB, IFIT1B, LMNB1, C1QTNF4, DUSP6, MMP9, DEPP1, OXT, WASF1, PTGDS, IL13, FAM167B, KCNJ2, CASP5, FAM20A, IL6R, S100A8, DCAF12, DOCK4, MANSC1, ITGB3, ASIC4, PZP, BFSP1, SLITRK4, ECHDC3, PLSCR1, MYBPC2, LYNX1-SLURP2, RIN2, APOA1, THBD, SCN8A, HSPA6, TNS3, CAV2, DOCK1, ARL11, P2RY12, MAML3, ITPRIPL2, PHYHD1, RPS10, ZNF709, PRR16, RP2, OTX1, MSR1, ABHD2, DSC2, VMP1, BEST1, ACOX2, CCR6, TMEM140, CALY, CCNP, HEY1, ANPEP, SYT15, GIMAP6, MESP1, SLC22A4, FBN2, CCDC74A, PODXL2, ALOX12B, RGMA, FCAR, KIF19, MPEG1, AGAP5, CD163, ANKRD37, NLRP12, CAMK2N2, F13A1, UGT8, TM6SF1, SOD2, LRRC4, SH3TC2, RHOXF1, APCDD1, PLXDC2, FRAT2, B3GNT7, KTI12, PTAFR, NOD2, SMAD1, RPUSD2, PTP4A1, CCR1, H2BC18, TNFRSF10C, MAFB, AQP10, NXPH4, DAAM2, RAMP3, SPARC, EPB42, TNFSF14, SLC22A15, KCNJ15, PNMT, B4GALNT4, CSF2RB, PPFIA3, HLA-G, PLBD1, GRHL2, GALNT4, NFE2, PTPRO, DHRS9, MYCL, GABRR2, SP6, LSMEM1, COL6A2, SIGLEC5, MEFV, PTGER3, CEP19, RASGRP4, LPAR1, USP32, HSPA1A, SLC6A6, SERPINB10, LKAAEAR1, DMKN, GCA, CYP4F3, FZD1, LILRB3, KRT73, LMTK1, ADRA2B, ALPK1, IGL, CXCR2, PROK2, PCSK6, B3GNT8, INPP5J, CDHR1, TMEM60, ADORA2B, SIRPA, LHX3, GRB14, POMC, SNTA1, ZBTB47, CA14, ARHGEF40, HGF, ALOXE3, RAB39A, CD300E, S1PR3, IL1R2, ENHO, TNFSF9, MSRB1, NKAPL, TNFSF10, TMEM225B, DOK3, VCAN, SIGLEC9, MXD1, SH3BP5L, DGAT2, PGM5, NPIPB15, CTLA4, TMEM238, IRAK3, IGFBP2, CLU, STK33, TPM2, CLEC6A, HK2, TUBB1, NPL, SORT1, LAMP2, SIRPD, ASPHD1, PNPLA1, LRRK2, TRAPPC3L, SGMS2, TLR5, KAZN, FAM151B, SOCS3, LPCAT2, CLDN23, SLC25A37, KLLN, ZNF683, NOXO1, KCNH7, NRG1, KBTBD7, PEAR1, CHCHD6, LIPT2, SRXN1, SYNGR3, BEST3, CLEC4A, LOXL3, OCM, C1orf226, DPYD, AMY1B, SCGB2B2, P2RX7, SIM2, SLC1A3, MBOAT2, BATF2, CORO1C, VDR, CTRC, MAOB, RANGRF, QPCT, EGR1, NAP1L5, F5, WSCD2, GASK1B, CPA5, RBM47, MT-ATP8, ATP8B4, PLXNC1, GM2A, GNLY, RNASE1, IL17C, MINDY1, NCOA4, PLAC8L1, COLEC11, RHOB, DSE, CCER2, DZIP1L, HP, SCN3B, CXCL5, LTK, PLOD2, RASSF2, RND1, MMP19, RNASE2, PLIN3, OR56B2, INHBB, FAM229A, KLRB1, TMT1B, RPL39L, RPRML, FNDC7, RUMY1, SDCBP, PTMS, TASL, ITGA2B, SELP, CREB5, SULT1B1, MARK1, IGF2BP3, CYP2E1, OPLAH, CSF3R, ATP2B2, ANKRD23, CD177, TMEM154, MEX3A, ARHGAP29, C8G, FXYD7, NUMB, SH2D2A, KLHL8, LYZ, FCGBP, RPH3A, GZMM, CLIC3, HTR3A, FZD5, DYNC1I1, CLTCL1, IDH1, CYB561D2, BASP1, CAPN8, KRT2, MNDA, PAXX, GUCY1B1, FSD2, ANKRD22, PLAAT5, HOXA5, CARD6, CATSPERD, ALDH1A2, GLT1D1, PROS1, COXFA4L2, TGFA, SHISA8, SH3PXD2B, XK, GPAT3, IRF2, RPLP2, TICAM2, MGP, TREML1, TLR7, BCL6, TBX1, NAV3, CEACAM3, SPATA6L, IFIT3, FGL2, FOS, TAMALIN, DIRAS1, TDRD9, RPS12, CR1, PET100, PTGS2, FCGR3B, PCYT1B, WDFY3, CPPED1, PDZD4, CCDC74B, HORMAD1, KRT74, TSPYL2, IL1B, VNN1, CALD1, HTRA1, NR4A3, HOXB9, HFE, NAIP, TGM2, MGAM2, IFI27, LURAP1L, NFIB, TTC9B, LHFPL2, CLEC4E, PDE3A, PDE4D, STEAP4, FCGR1A, KRT23, CD36, FAM171A2, TNFAIP6, TECPR2, HGFAC, GLB1L2, IL1R1, ARHGEF17, CYBB, CD302, MCEMP1, SLC16A3, SCARF1, RPL36, AQP9, OAS3, MTARC1, JAK2, LRP1, LCNL1, FMNL2, CD93, SLC40A1, EFHB, RHOBTB1, NAT14, MPIG6B, CMTM1, MGAM, SLC26A8, MYO10, TLR2, VIPR2, LILRA6, TNFRSF8, PGM2, SYCE1L, SPP1, MCHR1, PRKAR2B, RASIP1, BMP2K, FLVCR2, CXCL3, TOR4A, GIMAP4, CRYBG3, GPR3, METRN, LAG3, DACH1, ATAD3C, LDB3, ARL4D, PLA2G2D, WLS, TP53I13, LIPN, STARD8, UBE2D1, SLC22A16, XAF1, TLR6, FPR2, ABCA13, PPARG, SCX, NTN5, ATP6V1B2, AK4, FCGR2A, AP5B1, ZNF366, BEX5, ADGRA2, KCNK12, HSFX3, RPSA2, KCNE3, SDC3, CISH, TPBGL, KRT86, ASAP2, PLA2G4A, LTBP1, TLR8, PRRG4, NID1, IL17RE, HOXB7, NMNAT2, TMPPE, SAXO5, CMBL, CNTNAP3, ZNF804A, CDA, PF4V1, RAB31, KREMEN1, RYR2, SELENOM, CX3CR1, IKBIP, GSC, KCNK13, TEX29, FFAR1, ABHD14A, IL32, TNFRSF1A, RETN, DAPK1, SUCNR1, TSEN54, PPP1R3D, PPP1R2C, CDKN2B, RPL21, LYPD8, ZNF14, HECW2, ANGPT1, RPL34, BMX, RGL1, NRTN, GDF7, SCARF2, LYVE1, ADORA3, PARS2, RSPH10B, ABLIM3, MICAL2, WNT7A, CACNA1E, CHST15, F2RL1, DOC2B, ATF7IP2, C1QC, WHRN, S100B, IFIT2, GALNT14, IL11, SLC31A2, OTUD7A, ARHGAP6, GPR27, ADAMTSL4, GAB2, RPS29, SPMIP1, HEATR9, PNMA3, MS4A4A, ARHGEF11, SCT, NT5C2, LIPM, TREML2, HCAR2, ZNF217, LILRA1, CCR2, KLRC1, GAS2L2, OLFML2B, KIAA0825, LIPH, SMPDL3A, TNR, NRBF2, CRYM, HCAR3, FAR2, IL10, ADGRE2, SLC8A1, GPR84, TEN1, SACK1F, B3GNT5, ORM2, PYGL, HSPA1B, IL1RN, CELF4, GIMAP7, HPSE, ADAMTS5, ADM, GUCY1A1, SLC6A12, FRMD5, P2RY14, PLPPR3, MYO7A, TMEM158, RXFP2, NALF2, RBFOX3, HCK, MAP3K20, GATA6, DUSP8, CXCL10, NMB, NSUN7, JAKMIP1, MEGF9, DUSP1, TMEM144, SMIM10, ADAM9, PNOC, RSPH4A, DUSP3, APP, DYSF, CHODL, MAK, GRM3, KRT72, DRC5, LDHB, GBP1, PADI4

Column: pmed.1004249.s010.xlsx-DEGs-gene_id
Caption: PMR with active disease activity (PMR) group (PMR-R versus PMR; 1,403 DEGs shown in **S4 Table**)  Differentially expressed genes (DEGs) between PMR and PMR-R.(XLSX)  Click here for additional data file
Genes (777): SCARF2, SH2D2A, PADI4, FLVCR2, FCAR, NRG1, ADAM12, TSTD3P, AGAP5, LIPN, NIBAN1, NALF2, KCNG2, MYO7A, CHCHD6, NAV3, KREMEN1, RNASE1, B3GNT5, LPCAT2, FAM229A, IL1RN, TNFSF9, HUS1B, NRBF2, DOCK4, SYTL4, CCNP, ATP11A, OAS3, MPEG1, DLC1, SMIM10, HOXA5, C3AR1, MANSC1, RPL39L, PROS1, ITGA2B, CA2, TNR, VMP1, GALNT4, ALPL, H2BC18, PDZD4, NTN4, TLR5, INPP5J, TNFRSF10C, ARHGAP6, MERTK, PLOD2, CLEC6A, P2RY14, TMEM121B, FPR2, CCDC74B, RSPH6A, PITX1, ADAMTS5, PNMT, GUCY1B1, WLS, PZP, LMTK1, BMX, GALNT5, PGM5, TEN1, TRIM58, TMEM144, ELOVL3, LIN7A, TPM2, SH3TC2, LRRK2, PARS2, NPIPB15, WSCD2, TMPPE, SPMIP1, B3GALT2, MGAM2, C8G, CISH, RHOXF1, GRM3, ASIC4, HAGHL, AQP10, RND1, RGL1, HSFX3, CD36, KCNE3, IL1R2, MTARC1, CYFIP1, GRM2, ABHD14A, OTUD7A, NCOA4, HLA-G, FAM124A, SIM2, PRRG4, TLR8, CRYBG3, NR4A3, CATSPERD, MARK1, EDNRB, CCL5, PLSCR1, CLIC3, SCD, SHLD3, S1PR3, CA14, RGMA, RAB3D, ADGRA2, EGR2, RMI1, CCR6, EHHADH, PSMA8, SLITRK4, HOXB7, ARHGEF40, TLR6, RAMP3, FTCD, CACNA1E, SRXN1, TM6SF1, UGT8, PTPRO, NFIB, TLR7, SH3BP5L, B3GNT8, TNFSF13, ARHGEF11, RASIP1, CEACAM3, FAM151B, TREML1, RPS28, ENHO, LYPD8, RAB31, ANKRD50, SERPINB10, KRTAP5-10, SLC40A1, ADAMTSL4, DMXL2, CLDN23, B4GALNT4, TMEM154, LHX3, MME, NKG7, DUSP1, SLC8A1, CXCL10, LHFPL2, KRT23, FZD1, WNT7A, AVPI1, PADI6, FCGBP, AK1, DHRS3, F13A1, ACSL1, LTK, ALOXE3, NUMB, PROK2, NCF2, NFE2, DSE, PHYHD1, SCX, DOCK1, KLLN, DZIP1L, KAZN, TDRD9, RPS12, ZNF217, TMPRSS5, DAPK1, MNDA, OXT, IFIT3, HEATR9, CYP2E1, STK33, IL13, CHODL, PYGL, TMT1B, AKR1C2, PPP1R3D, RETN, MEX3A, HSPA1B, EGR1, MS4A4A, GIMAP8, DIRAS1, S100A12, PTGER3, METRN, XK, SGMS2, CLDND2, APP, KRT72, PLIN3, CX3CR1, SYNGR3, ANXA3, CAMK2N2, ERLIN1, KRT86, NFAM1, BFSP1, SORT1, PF4V1, SLC46A2, TNFRSF18, PPP1R2C, OR52K2, GASK1B, GRHL2, AHI1, NRTN, OR56B2, CXorf65, F5, PAGE5, TMEM158, SLC22A15, NSUN7, RAB11FIP1, CLTCL1, CCR1, KLHL8, PPARG, AK8, RPS10, CXCL3, SPARC, CREB5, FOS, ATP2B2, GSC, MAML3, KCNH7, P2RY12, GALNT14, SULT1B1, APOE, MARCHF10, HOXB9, PTP4A1, S100B, VDR, ZNF14, P2RX7, GLT1D1, LMNB1, MYCL, GATA6, C1orf226, STAT1, HTR3A, CALY, GCA, LOXL3, P2RY13, ASPHD1, DGAT2, PTGS2, CRYM, NMB, ORM2, ZNF683, KLRB1, F2RL1, TARM1, SPATA6L, SAMD14, CNFN, IRAG1, HGFAC, GAPT, OTX1, SLC4A1, RPLP2, HK2, PPP1R3B, RXFP2, HRH2, LILRA6, ANPEP, FRMD5, KRT2, GUCY1A1, NRG2, STEAP4, IL17C, NAT14, SOCS3, MAFB, PCYT1B, IL1R1, FCGR1A, RRAD, PLXNC1, CD180, CLU, ACTN1, TASL, SIRPB2, MSRB1, DACH1, WHRN, LILRA1, RIN2, SAXO5, VEPH1, ARL4D, NKPD1, APCDD1, ARHGEF17, FCGR2A, DSC2, DUSP4, HEY1, ABLIM3, LKAAEAR1, ZSCAN10, LRRC4, SLC26A8, CXCR2, ANKRD22, CCDC74A, CTRC, PNPLA1, GRB14, KCNJ15, BMAL2, ABHD2, SCGB2B2, HES7, PLAAT5, HSPA6, ECHDC3, PNMA3, TMEM225B, RBFOX3, PODXL2, RGS18, ANGPT1, CD177, STOX2, IRF2, NEK4, NXPH4, RSPH4A, ACP3, PRR16, CAV2, SLC22A4, TDRD6, VNN2, RASSF2, RHOB, SCT, RPRML, FXYD7, MYBPC2, GPR84, CD93, RUMY1, NTN5, RPH3A, H3C6, APOA1, IL17RE, GPAT3, DHRS9, DAAM2, ZBTB47, BEX5, MTFP1, PLAC8L1, NID1, NLRC4, PLPPR3, LIPH, CD163, IL11, VCAN, EGR3, ADORA2B, KCTD12, SNTA1, RASGRP4, MGAM, WDFY3, CEACAM1, TNFRSF8, DYNLT5, COLEC11, ATF7IP2, GK, C1QTNF4, CTLA4, GM2A, SCARF1, TBX1, ADORA3, SLC6A12, CXCL1, AK4, RTP5, OPLAH, HORMAD1, RTN4RL1, CORO1C, SDC1, VIPR2, TNFRSF1A, GIMAP7, COXFA4L2, IL10, ZNF804A, ALOX12B, DUSP6, KIF19, PTMS, SCN8A, HSPA1A, SH3PXD2B, TP53I13, IFI27, ANO5, TAMALIN, B3GNT7, KCNK13, ITGB3, KCNK12, PNOC, CCR2, CLEC5A, PLXDC2, TREML2, LIPT2, CYP4F3, CAP1, MCEMP1, NAMPT, RPUSD2, LILRB3, PCSK6, PTGDS, RPS29, SPX, ACOX2, FAM20A, CDHR1, CALD1, CRYBB3, PET100, TSEN54, CHST15, CAPN8, LCNL1, RSPH10B, CSF2RB, SP6, ALPK1, IKBIP, KBTBD7, CEP19, SPP1, EFHB, CCER2, SLC1A3, LYZ, MEFV, CELF4, GPR27, HECW2, FAM167B, CLEC4A, NAP1L5, NLRP12, HCAR2, ADAM9, QNG1, TSHZ3, MAP1A, CMTM1, ARL11, ITPRIPL2, NKAPL, DRC5, RPL34, SLC25A37, RYR2, COL5A3, LDB3, EGF, WASF1, XAF1, NAIP, DMKN, SGK1, LAMP2, GZMM, SLC35G3, MICAL2, LSMEM1, MESP1, COL6A2, TMEM238, FNDC7, RIMBP3, TEX29, HFE, POMC, NOD2, PRKAR2B, RNASE2, CCDC121, GBP1, LTBP1, SACK1F, BEST3, NT5C2, HCAR3, MSR1, APAF1, DYSF, ADM, AVIL, DCAF12, TMEM140, IL32, GIMAP6, SYCE1L, ABCA13, MBOAT2, MYO10, THBD, ANKRD23, KDELR3, LAG3, IGSF6, C1QC, DUSP8, UBE2D1, LDHB, SIRPA, IGF2BP3, CD300E, EDN2, SELENOM, RP2, LOC102723475, ADGRE2, KCNJ2, GPR3, RPL13, MCOLN2, FAM3B, LURAP1L, PTAFR, SERF1A, MPIG6B, MATK, AP5B1, RAMP1, SIRPD, ALDH1A2, AOC3, LRG1, PLBD1, TMEM60, SLC31A2, OCM, RPL21, FCGR3B, C20orf204, CYP1B1, SIGLEC9, ANKRD34B, MAP3K20, QPCT, ZNF366, FAM171A2, LRP1, IL17RA, SLC6A6, CR1, CA11, DYNC1I1, TPBGL, CRISPLD2, SIGLEC15, MMP9, USP32, MEGF9, SDC3, ERBB3, HP, TNFSF10, TSPYL2, KRT73, C12orf57, EPHB3, TGM2, PEAR1, SUCNR1, FMNL2, MXD1, DUSP3, MSRB3, CD302, IRAK3, SELP, HGF, NPL, SYT15, KTI12, DPYD, KRT74, TTC9B, TLR2, DOK3, FAM110B, CMBL, SHISA8, LPAR1, MCHR1, TUBB1, CLEC4E, FBN2, GABRR2, HAL, GLB1L2, CNTNAP3, OLFML2B, ATP8B4, NTSR1, SLC22A16, BMP2K, EBF4, IL1B, CSF3R, GIMAP4, CASP5, BCL6, FPR1, AMY1B, INHBB, LOC124904411, PAXX, MMRN1, CLEC4D, GAS2L2, FGL2, AQP9, SDCBP, IFIT2, TLR1, NMNAT2, CCN3, KLRC1, TNS3, SCN3B, ATAD3C, AMPD3, IL6R, SLC16A3, RHOBTB1, LYNX1-SLURP2, MAK, MGP, DOC2B, NOS1AP, DEPP1, CXCR1, TOR4A, LIPM, FFAR1, ANKRD37, ELOVL7, NOXO1, FAM229B, HPSE, MAOB, ASAP2, ARHGAP29, JAK2, CDKN2B, BASP1, TNFSF13B, CYBB, PDE4D, PLA2G4A, CDA, CXCL5, FAR2, FSD2, KIAA0825, APOL4, SMPDL3A, MMP19, CARD6, FRAT2, CPA5, ADRA2B, TECPR2, ZNF709, RAB39A, S100A8, TNFAIP6, RPL36, GAB2, PLA2G2D, TGFA, AMH, BEST1, PPFIA3, LYVE1, HCK, PDE3A, LPCAT3, RBM47, RANGRF, SERPINB2, MYOF, TICAM2, SMAD1, ABCA1, PGM2, IDH1, TNFSF14, STARD8, MINDY1, FZD5, SOWAHD, BATF2, MMP8, KLF4, GUCY2C, IGFBP2, HTRA1, TRAPPC3L, CDC42BPA, GNLY, GDF7, ATP6V1B2, JAKMIP1, APOC1, VNN1, TLR4

Column: pmed.1004249.s010.xlsx-DEGs-gene_name
Genes (780): CA14, ZNF14, AQP10, LCNL1, CD163, CXorf65, RIMBP3, TNFRSF10C, IL6R, C1QTNF4, BCL6, IL17RE, IRAK3, FZD5, FCGR2A, UGT8, DUSP3, FNDC7, ADRA2B, RHOBTB1, TARM1, AP5B1, CISH, SIGLEC15, KLHL8, GIMAP4, SIRPB2, SCD, KRT23, SLC6A6, FXYD7, IL32, SAXO5, TEN1, SCARF1, ABCA1, SP6, WLS, CARD6, MAML3, TSEN54, TDRD9, OTUD7A, RXFP2, NSUN7, FTCD, ARHGEF11, RP2, NKG7, SLC40A1, SERPINB10, MYO7A, IGL, PLPPR3, LOC102723475, SCN3B, LURAP1L, MCEMP1, CAP1, MINDY1, ARHGEF17, RPH3A, KCNG2, TMPPE, AKR1C2, B3GNT8, LTK, HCAR3, AK1, HORMAD1, HFE, ERLIN1, S100B, VMP1, LSMEM1, ADAMTS5, FOS, SLC46A2, GRB14, NMB, RAB3D, MEX3A, MAP3K20, LIPN, CXCR2, ECHDC3, SIM2, KDELR3, FAM3B, STEAP4, TMT1B, SELP, LDB3, FLVCR2, SHLD3, BEST1, ENHO, SLC26A8, KCTD12, LPCAT2, MEGF9, PF4V1, NTN5, LYPD8, PZP, AMPD3, SLC31A2, HSPA1A, SLC22A15, CREB5, HOXB9, ANKRD37, HGFAC, CNTNAP3, ZNF217, KCNJ15, TLR7, FAM110B, PLAAT5, EHHADH, ADORA3, TLR8, WNT7A, SLC1A3, TPM2, NT5C2, ERBB3, TNFSF14, PGM2, MMP9, NEK4, RTP5, PODXL2, MTARC1, RSPH6A, SHISA8, OXT, RGS18, SDC1, CCR6, RGMA, SYTL4, XAF1, CAMK2N2, SDCBP, PTP4A1, FRMD5, TREML2, APCDD1, LAMP2, LYVE1, ANKRD22, KRT72, CDC42BPA, KRT73, AK8, TMEM238, PLA2G4A, PYGL, THBD, C1orf226, SYT15, COXFA4L2, AOC3, HEATR9, PRR16, CCR1, LILRA6, SPARC, MICAL2, TNFAIP6, CASP5, EPHB3, HSFX3, GRM3, NAMPT, ADAM12, ANO5, AVIL, GRM2, SCN8A, TLR6, ALPL, PLBD1, ELOVL3, SERPINB2, TMPRSS5, F13A1, GIMAP8, MGAM2, CXCL5, GUCY1B1, TNFSF13, RIN2, FAR2, SLITRK4, MAK, SNTA1, SRXN1, H2BC18, C20orf204, WHRN, CYP2E1, TM6SF1, LILRA1, FAM167B, CR1, CTRC, IKBIP, HAL, STOX2, GIMAP7, H3C6, CXCL1, PEAR1, TLR5, HTRA1, CMBL, PNPLA1, KRT2, FAM229B, FSD2, TEX29, INPP5J, SULT1B1, IL1RN, CYB561D2, CNFN, ADGRA2, ITGB3, SH3BP5L, NAP1L5, LMNB1, MATK, POMC, ARL4D, CRYM, ARHGAP6, PADI4, BEST3, SUCNR1, IGFBP2, COLEC11, SLC25A37, JAKMIP1, TNFSF13B, ATP6V1B2, SMPDL3A, GPR27, MYCL, KRT74, RPLP2, HSPA6, FCGBP, JAK2, DRC5, CXCL3, CTLA4, ATAD3C, RHOB, MCHR1, WSCD2, ARL11, HRH2, SLC35G3, BFSP1, NLRC4, COL5A3, MYO10, EBF4, FFAR1, EGF, RPL21, CMTM1, OCM, PNMA3, OR56B2, DHRS9, SLC6A12, DUSP8, NR4A3, NRTN, ZNF804A, VIPR2, P2RX7, CLEC4D, FAM151B, CLEC4A, TREML1, SMIM10, TNFRSF18, GAB2, HCK, CHCHD6, DMXL2, IGF2BP3, GCA, CAPN8, HECW2, CXCL10, TMEM225B, LPCAT3, CCDC74A, CYP4F3, RPS10, MNDA, KLRB1, GUCY1A1, DGAT2, RAMP3, SPP1, LMTK1, CACNA1E, DEPP1, TLR1, TLR2, VNN1, HES7, APOC1, TOR4A, MAOB, B3GNT5, SGK1, TNFRSF1A, GIMAP6, IGSF6, KBTBD7, RHOXF1, RMI1, HP, TP53I13, VDR, BMAL2, IL13, IL17C, SAMD14, NID1, B3GALT2, CD93, SYCE1L, HGF, VEPH1, FMNL2, KIAA0825, IDH1, RPL13, HSPA1B, NRG2, NLRP12, PTGER3, ALPK1, LDHB, CCL5, HOXB7, IL1B, KRTAP5-10, PPP1R3D, CCDC74B, NAV3, PPP1R3B, MESP1, GM2A, DUSP4, MARK1, DSC2, SOD2, MAFB, TNFRSF8, GPAT3, MEFV, ADGRE2, SACK1F, NAIP, PLSCR1, ANKRD34B, LRRC4, AK4, KRT86, TGM2, TMEM158, APOA1, RAB31, SCARF2, KCNE3, NFAM1, IL1R2, GNLY, APAF1, RRAD, ASAP2, PROK2, ACOX2, AGAP5, TSPYL2, SORT1, GK, QNG1, TMEM121B, RAB39A, GATA6, P2RY13, LPAR1, DSE, GABRR2, NPL, LIN7A, ADORA2B, GSC, RPS29, PCSK6, CLEC6A, ATP11A, LIPT2, HTR3A, LRP1, SIGLEC9, GLB1L2, SYNGR3, NFIB, CCNP, ALDH1A2, ITGA2B, TSHZ3, KLRC1, TICAM2, MPEG1, FCGR3B, DCAF12, LIPH, EDN2, NKAPL, PLIN3, CPPED1, PLXDC2, PITX1, FAM20A, RASSF2, ZSCAN10, ATP2B2, RNASE2, GAPT, LKAAEAR1, PTAFR, GLT1D1, ANPEP, HEY1, TNR, AQP9, BASP1, CDKN2B, NUMB, S100A12, SH3TC2, LYNX1-SLURP2, MBOAT2, SLC22A16, ALOXE3, STARD8, ZNF709, PROS1, SELENOM, EGR2, PDE3A, HUS1B, RBFOX3, BATF2, C3AR1, ANXA3, CYP1B1, PLAC8L1, NKPD1, FGL2, ANKRD50, CHST15, FPR2, DYNLT5, KLF4, PLXNC1, SOCS3, ELOVL7, KAZN, TNS3, RPS28, PTGS2, BMP2K, CEP19, HPSE, BEX5, RNASE1, RBM47, PDZD4, CLDN23, PLOD2, TASL, KLLN, MMP19, KCNK12, TPBGL, KREMEN1, SPX, SDC3, OTX1, MGAM, CLDND2, ASPHD1, PARS2, IL10, MSRB3, DUSP6, ABHD2, NMNAT2, IRAG1, CCR2, CD302, SOWAHD, STK33, OR52K2, GAS2L2, ACTN1, NPIPB15, DOC2B, PGM5, RPSA2, F2RL1, MYOF, MSR1, LILRB3, NAT14, STAT1, DOCK4, RAB11FIP1, DIRAS1, COL6A2, S1PR3, GALNT14, CDA, CRISPLD2, RPL34, TMEM154, OAS3, KCNK13, CD177, MERTK, CEACAM3, APOL4, DYNC1I1, NRG1, CA11, FAM124A, NRBF2, CCER2, CLU, CLEC5A, FCAR, LOXL3, DUSP1, CA2, IL11, CRYBG3, HLA-G, ABLIM3, PSMA8, B4GALNT4, RASIP1, SH3PXD2B, PPFIA3, SGMS2, RGL1, DPYD, LAG3, KCNH7, P2RY12, DOK3, LIPM, EGR3, DMKN, TMEM140, AVPI1, NTSR1, CLIC3, GALNT4, UBE2D1, ACP3, CAV2, NTN4, CALY, XK, SIRPA, TDRD6, F5, MANSC1, CSF2RB, RUMY1, PCYT1B, RETN, GZMM, MGP, ADAMTSL4, C1QC, RSPH4A, SCGB2B2, PNMT, RTN4RL1, PHYHD1, CRYBB3, VCAN, CPA5, PPARG, EGR1, ABHD14A, NOD2, RPL39L, NCOA4, KIF19, SH2D2A, TRAPPC3L, FRAT2, SLC8A1, METRN, PDE4D, IFI27, NOS1AP, RPUSD2, DOCK1, CELF4, PAXX, RSPH10B, BMX, S100A8, SCT, CLEC4E, MMP8, TBX1, GBP1, TNFSF10, ITPRIPL2, HK2, PTPRO, CEACAM1, PRRG4, APP, DACH1, CORO1C, MXD1, APOE, CYBB, LRG1, AMY1B, P2RY14, CALD1, RANGRF, DLC1, EDNRB, AMH, SCX, CHODL, FZD1, DHRS3, PPP1R2C, TRIM58, KCNJ2, FAM171A2, VNN2, FAM229A, RAMP1, ORM2, ANKRD23, HAGHL, NXPH4, ZNF366, MYBPC2, NALF2, EFHB, ATP8B4, GRHL2, LTBP1, NIBAN1, DAAM2, LYZ, IFIT2, HCAR2, AHI1, QPCT, LHFPL2, GUCY2C, SERF1A, FCGR1A, CD300E, CX3CR1, MTFP1, GALNT5, SLC22A4, TTC9B, LHX3, CD180, INHBB, ASIC4, IFIT3, TAMALIN, CD36, ARHGAP29, GDF7, MME, MAP1A, CDHR1, DAPK1, SLC16A3, PRKAR2B, ATF7IP2, CXCR1, RPL36, TGFA, SIRPD, TNFSF9, LRRK2, FPR1, PET100, MSRB1, WASF1, PLA2G2D, SPMIP1, PTMS, RND1, NFE2, MT-ATP8, ACSL1, PAGE5, ADM, TMEM60, ALOX12B, NCF2, HOXA5, ADAM9, RPRML, GPR84, SIGLEC5, SPATA6L, MPIG6B, C12orf57, ZNF683, SMAD1, WDFY3, B3GNT7, KTI12, C8G, MS4A4A, OLFML2B, TLR4, ANGPT1, RYR2, CCDC121, OPLAH, DYSF, CSF3R, TUBB1, SLC4A1, ARHGEF40, GPR3, TECPR2, IL17RA, GASK1B, MMRN1, CATSPERD, TMEM144, ZBTB47, PTGDS, IRF2, RASGRP4, ABCA13, PADI6, RPS12, USP32, CLTCL1, MCOLN2, DZIP1L, CYFIP1, FBN2, IL1R1, NOXO1, PNOC

Column: pmed.1004249.s011.xlsx-diff_PMR-R_VS_HCs-id
Caption: were similar to those of HC group (PMR-R versus HC; 48 DEGs shown in **S5 Table**)  Differentially expressed genes (DEGs) between PMR-R and HC.(XLSX)  Click here for additional data file
Genes (37): NSUN7, SLC38A11, CCN3, SNCA, SCGB3A1, SELENBP1, RUNDC3A, CYP4F3, KCNJ2, RXFP2, SLC4A1, CDHR1, CXCR2, NAMPT, WLS, MGAM, TMOD1, EPB42, MANSC1, TREML2, KLF1, BASP1, CXCL1, HBD, HAMP, LRRC4, REELD1, IFIT1B, HCAR3, PLPPR3, HBM, HCAR2, MME, ICOSLG, KLRC1, NTN4, EGR3

Column: pmed.1004249.s011.xlsx-diff_PMR-R_VS_HCs-name
Caption: were similar to those of HC group (PMR-R versus HC; 48 DEGs shown in **S5 Table**)  Differentially expressed genes (DEGs) between PMR-R and HC.(XLSX)  Click here for additional data file
Genes (36): CXCL1, KLRC1, RUNDC3A, RXFP2, CYP4F3, NAMPT, HCAR3, EGR3, MGAM, LRRC4, SLC4A1, IFIT1B, HAMP, NTN4, TMOD1, SNCA, PLPPR3, HBD, MME, SLC38A11, MANSC1, REELD1, CDHR1, WLS, ICOSLG, EPB42, TREML2, BASP1, HCAR2, HBM, NSUN7, KCNJ2, CXCR2, SCGB3A1, SELENBP1, KLF1
